Paper: PMC3647371
Source: Rummagene, which extracts columns of genes from supplementary tables. Genes are given as human symbols even where the study used another organism, and not in the table's order.

Column: v1.xml-Table_2-Unnamed_2
Genes (5): PTGER4, IL12A, ZMIZ1, RGS1, CXCR4
